Paper: PMC5550336
Gene lists read by software from the paper's tables and supplementary files (Rummagene). Names were converted to human gene symbols, whatever the organism studied; row order is not kept.

Column: v1.xml-Table_4-Gene
Genes (5): LRP5, HDAC5, AXIN1, WLS, SOX6
